Paper: PMC12428498
Source: Rummagene, which extracts columns of genes from supplementary tables. Genes are given as human symbols even where the study used another organism, and not in the table's order.

Column: cells-14-01351.nxml-Table_1-Gene
Genes (8): ACTB EGFR F11R IGF1R MMP2 MMP7 MMP9 SDC4
